Paper: PMC10746608 (part 29 of 37)
Source: Rummagene, which extracts columns of genes from supplementary tables. Genes are given as human symbols even where the study used another organism, and not in the table's order.

Column: 427_2023_709_MOESM4_ESM.xlsx-SOX2_targets_enrichment-Unnamed_634
Caption: goal, we first performed enrichment analyses on the lists of the known targets of **4**  Supplemental data file 4. GO analyses of TFs KLF4, MITF, NR3C1, and SOX2. (XLSX 2673 kb)
Genes (7): HDAC1, INHBB, MBTPS1, MTRR, PRKCA, THBS1, TPMT

Column: 427_2023_709_MOESM4_ESM.xlsx-SOX2_targets_enrichment-Unnamed_635
Caption: goal, we first performed enrichment analyses on the lists of the known targets of **4**  Supplemental data file 4. GO analyses of TFs KLF4, MITF, NR3C1, and SOX2. (XLSX 2673 kb)
Genes (7): AHR, AURKB, DKK1, INHBA, RPL36A, USP25, VIPR2

Column: 427_2023_709_MOESM4_ESM.xlsx-SOX2_targets_enrichment-Unnamed_636
Caption: goal, we first performed enrichment analyses on the lists of the known targets of **4**  Supplemental data file 4. GO analyses of TFs KLF4, MITF, NR3C1, and SOX2. (XLSX 2673 kb)
Genes (7): ANTXR2, CRLS1, GABRG2, GALNT5, LCLAT1, NOD1, RNF2

Column: 427_2023_709_MOESM4_ESM.xlsx-SOX2_targets_enrichment-Unnamed_637
Caption: goal, we first performed enrichment analyses on the lists of the known targets of **4**  Supplemental data file 4. GO analyses of TFs KLF4, MITF, NR3C1, and SOX2. (XLSX 2673 kb)
Genes (7): ANTXR1, AURKA, DKK2, INHBC, NOD2, RWDD3, TM7SF2

Column: 427_2023_709_MOESM4_ESM.xlsx-SOX2_targets_enrichment-Unnamed_638
Caption: goal, we first performed enrichment analyses on the lists of the known targets of **4**  Supplemental data file 4. GO analyses of TFs KLF4, MITF, NR3C1, and SOX2. (XLSX 2673 kb)
Genes (7): COQ5, DYNC1LI1, GALNT3, GOLGA2, HSPD1, PPP1CC, THSD1

Column: 427_2023_709_MOESM4_ESM.xlsx-SOX2_targets_enrichment-Unnamed_639
Caption: goal, we first performed enrichment analyses on the lists of the known targets of **4**  Supplemental data file 4. GO analyses of TFs KLF4, MITF, NR3C1, and SOX2. (XLSX 2673 kb)
Genes (7): ABHD10, DEPDC1B, INHBE, NEGR1, RPS14, TAF1D, TTL

Column: 427_2023_709_MOESM4_ESM.xlsx-SOX2_targets_enrichment-Unnamed_640
Caption: goal, we first performed enrichment analyses on the lists of the known targets of **4**  Supplemental data file 4. GO analyses of TFs KLF4, MITF, NR3C1, and SOX2. (XLSX 2673 kb)
Genes (7): DYNC1LI2, GALNT2, GNAO1, RPS17, SLCO2B1, TAF1B, THSD4

Column: 427_2023_709_MOESM4_ESM.xlsx-SOX2_targets_enrichment-Unnamed_641
Caption: goal, we first performed enrichment analyses on the lists of the known targets of **4**  Supplemental data file 4. GO analyses of TFs KLF4, MITF, NR3C1, and SOX2. (XLSX 2673 kb)
Genes (7): DAAM1, GALNT1, GOLGA4, HDAC7, QDPR, RPS9, TDG

Column: 427_2023_709_MOESM4_ESM.xlsx-SOX2_targets_enrichment-Unnamed_642
Caption: goal, we first performed enrichment analyses on the lists of the known targets of **4**  Supplemental data file 4. GO analyses of TFs KLF4, MITF, NR3C1, and SOX2. (XLSX 2673 kb)
Genes (7): COQ2, ERBB2, PARD3, PPP2R1B, RAB21, RPS7, USP22

Column: 427_2023_709_MOESM4_ESM.xlsx-SOX2_targets_enrichment-Unnamed_643
Caption: goal, we first performed enrichment analyses on the lists of the known targets of **4**  Supplemental data file 4. GO analyses of TFs KLF4, MITF, NR3C1, and SOX2. (XLSX 2673 kb)
Genes (7): GCLC, GPR161, MAPK1, RAB20, RPS19, RPS8, USP28

Column: 427_2023_709_MOESM4_ESM.xlsx-SOX2_targets_enrichment-Unnamed_644
Caption: goal, we first performed enrichment analyses on the lists of the known targets of **4**  Supplemental data file 4. GO analyses of TFs KLF4, MITF, NR3C1, and SOX2. (XLSX 2673 kb)
Genes (7): AMACR, GPT2, PPP2R1A, PRKCQ, RAB25, SGPP2, ZNF286A

Column: 427_2023_709_MOESM4_ESM.xlsx-SOX2_targets_enrichment-Unnamed_645
Caption: goal, we first performed enrichment analyses on the lists of the known targets of **4**  Supplemental data file 4. GO analyses of TFs KLF4, MITF, NR3C1, and SOX2. (XLSX 2673 kb)
Genes (7): DAG1, NAT1, RBBP5, RPS5, SRFBP1, TCF7L2, TNIP1

Column: 427_2023_709_MOESM4_ESM.xlsx-SOX2_targets_enrichment-Unnamed_646
Caption: goal, we first performed enrichment analyses on the lists of the known targets of **4**  Supplemental data file 4. GO analyses of TFs KLF4, MITF, NR3C1, and SOX2. (XLSX 2673 kb)
Genes (7): CPS1, CSGALNACT2, LONP1, MAML3, NEURL2, P2RY2, TCF7L1

Column: 427_2023_709_MOESM4_ESM.xlsx-SOX2_targets_enrichment-Unnamed_647
Caption: goal, we first performed enrichment analyses on the lists of the known targets of **4**  Supplemental data file 4. GO analyses of TFs KLF4, MITF, NR3C1, and SOX2. (XLSX 2673 kb)
Genes (7): BTRC, CTBP2, GLB1, GNAQ, IPMK, RAB24, RRM2

Column: 427_2023_709_MOESM4_ESM.xlsx-SOX2_targets_enrichment-Unnamed_648
Caption: goal, we first performed enrichment analyses on the lists of the known targets of **4**  Supplemental data file 4. GO analyses of TFs KLF4, MITF, NR3C1, and SOX2. (XLSX 2673 kb)
Genes (7): ASB8, CACNB2, EEF2KMT, GNB2, MAPKAP1, RPS11, TAF15

Column: 427_2023_709_MOESM4_ESM.xlsx-SOX2_targets_enrichment-Unnamed_649
Caption: goal, we first performed enrichment analyses on the lists of the known targets of **4**  Supplemental data file 4. GO analyses of TFs KLF4, MITF, NR3C1, and SOX2. (XLSX 2673 kb)
Genes (7): CACNB3, DCAF10, GNAS, NEDD4L, SKP2, TAF12, TNIP3

Column: 427_2023_709_MOESM4_ESM.xlsx-SOX2_targets_enrichment-Unnamed_650
Caption: goal, we first performed enrichment analyses on the lists of the known targets of **4**  Supplemental data file 4. GO analyses of TFs KLF4, MITF, NR3C1, and SOX2. (XLSX 2673 kb)
Genes (7): ADH7, ASB9, GAPDHS, PI4KA, RBBP7, RPS10, ZNF184

Column: 427_2023_709_MOESM4_ESM.xlsx-SOX2_targets_enrichment-Unnamed_651
Caption: goal, we first performed enrichment analyses on the lists of the known targets of **4**  Supplemental data file 4. GO analyses of TFs KLF4, MITF, NR3C1, and SOX2. (XLSX 2673 kb)
Genes (7): ALPL, CSNK1G2, DCAF11, GOLGA7, NUP35, PRKCZ, TAF13

Column: 427_2023_709_MOESM4_ESM.xlsx-SOX2_targets_enrichment-Unnamed_652
Caption: goal, we first performed enrichment analyses on the lists of the known targets of **4**  Supplemental data file 4. GO analyses of TFs KLF4, MITF, NR3C1, and SOX2. (XLSX 2673 kb)
Genes (7): ASB4, CRYL1, IL1R1, IPPK, SKA2, UGGT1, ZNF804B

Column: 427_2023_709_MOESM4_ESM.xlsx-SOX2_targets_enrichment-Unnamed_653
Caption: goal, we first performed enrichment analyses on the lists of the known targets of **4**  Supplemental data file 4. GO analyses of TFs KLF4, MITF, NR3C1, and SOX2. (XLSX 2673 kb)
Genes (7): ASB5, CYCS, DCAF13, MCCC1, NCSTN, SLC26A2, ZNF180

Column: 427_2023_709_MOESM4_ESM.xlsx-SOX2_targets_enrichment-Unnamed_654
Caption: goal, we first performed enrichment analyses on the lists of the known targets of **4**  Supplemental data file 4. GO analyses of TFs KLF4, MITF, NR3C1, and SOX2. (XLSX 2673 kb)
Genes (7): ASB1, CEMIP, DEGS2, FLRT2, OPRK1, RNF20, SLC11A2

Column: 427_2023_709_MOESM4_ESM.xlsx-SOX2_targets_enrichment-Unnamed_655
Caption: goal, we first performed enrichment analyses on the lists of the known targets of **4**  Supplemental data file 4. GO analyses of TFs KLF4, MITF, NR3C1, and SOX2. (XLSX 2673 kb)
Genes (6): AMFR, ARID3A, FLRT3, GNB5, SLC26A1, SLC6A14

Column: 427_2023_709_MOESM4_ESM.xlsx-SOX2_targets_enrichment-Unnamed_656
Caption: goal, we first performed enrichment analyses on the lists of the known targets of **4**  Supplemental data file 4. GO analyses of TFs KLF4, MITF, NR3C1, and SOX2. (XLSX 2673 kb)
Genes (6): ABHD4, FBXL19, GALR2, GCLM, HLA-G, SSRP1

Column: 427_2023_709_MOESM4_ESM.xlsx-SOX2_targets_enrichment-Unnamed_657
Caption: goal, we first performed enrichment analyses on the lists of the known targets of **4**  Supplemental data file 4. GO analyses of TFs KLF4, MITF, NR3C1, and SOX2. (XLSX 2673 kb)
Genes (6): ADRM1, B4GALT1, CARM1, GALR1, HLA-E, INSIG2

Column: 427_2023_709_MOESM4_ESM.xlsx-SOX2_targets_enrichment-Unnamed_658
Caption: goal, we first performed enrichment analyses on the lists of the known targets of **4**  Supplemental data file 4. GO analyses of TFs KLF4, MITF, NR3C1, and SOX2. (XLSX 2673 kb)
Genes (6): CFTR, CHD9, ERCC2, FBXL16, INSIG1, RAD21

Column: 427_2023_709_MOESM4_ESM.xlsx-SOX2_targets_enrichment-Unnamed_659
Caption: goal, we first performed enrichment analyses on the lists of the known targets of **4**  Supplemental data file 4. GO analyses of TFs KLF4, MITF, NR3C1, and SOX2. (XLSX 2673 kb)
Genes (6): FBXL13, ITPR1, LDHD, MAOA, MTR, TAF8

Column: 427_2023_709_MOESM4_ESM.xlsx-SOX2_targets_enrichment-Unnamed_660
Caption: goal, we first performed enrichment analyses on the lists of the known targets of **4**  Supplemental data file 4. GO analyses of TFs KLF4, MITF, NR3C1, and SOX2. (XLSX 2673 kb)
Genes (6): ATP5MC2, CRHR2, FBXL14, ITPR2, NUP35, ST3GAL4

Column: 427_2023_709_MOESM4_ESM.xlsx-SOX2_targets_enrichment-Unnamed_661
Caption: goal, we first performed enrichment analyses on the lists of the known targets of **4**  Supplemental data file 4. GO analyses of TFs KLF4, MITF, NR3C1, and SOX2. (XLSX 2673 kb)
Genes (6): CD79A, ERCC6, FBXL12, HK2, ITPR3, PLCG2

Column: 427_2023_709_MOESM4_ESM.xlsx-SOX2_targets_enrichment-Unnamed_662
Caption: goal, we first performed enrichment analyses on the lists of the known targets of **4**  Supplemental data file 4. GO analyses of TFs KLF4, MITF, NR3C1, and SOX2. (XLSX 2673 kb)
Genes (6): ASXL1, GNG10, HMMR, HS2ST1, ST3GAL6, TAF4

Column: 427_2023_709_MOESM4_ESM.xlsx-SOX2_targets_enrichment-Unnamed_663
Caption: goal, we first performed enrichment analyses on the lists of the known targets of **4**  Supplemental data file 4. GO analyses of TFs KLF4, MITF, NR3C1, and SOX2. (XLSX 2673 kb)
Genes (5): AK5, CUL4A, HK3, PLCG1, SPTBN1

Column: 427_2023_709_MOESM4_ESM.xlsx-SOX2_targets_enrichment-Unnamed_664
Caption: goal, we first performed enrichment analyses on the lists of the known targets of **4**  Supplemental data file 4. GO analyses of TFs KLF4, MITF, NR3C1, and SOX2. (XLSX 2673 kb)
Genes (5): AK7, CYP26B1, ICOS, MGAT4C, SRPK2

Column: 427_2023_709_MOESM4_ESM.xlsx-SOX2_targets_enrichment-Unnamed_665
Caption: goal, we first performed enrichment analyses on the lists of the known targets of **4**  Supplemental data file 4. GO analyses of TFs KLF4, MITF, NR3C1, and SOX2. (XLSX 2673 kb)
Genes (5): CA3, FZD1, MTM1, NUS1, RAD52

Column: 427_2023_709_MOESM4_ESM.xlsx-SOX2_targets_enrichment-Unnamed_666
Caption: goal, we first performed enrichment analyses on the lists of the known targets of **4**  Supplemental data file 4. GO analyses of TFs KLF4, MITF, NR3C1, and SOX2. (XLSX 2673 kb)
Genes (5): ALDH2, BCL11A, RAB15, STARD13, UGT3A1

Column: 427_2023_709_MOESM4_ESM.xlsx-SOX2_targets_enrichment-Unnamed_667
Caption: goal, we first performed enrichment analyses on the lists of the known targets of **4**  Supplemental data file 4. GO analyses of TFs KLF4, MITF, NR3C1, and SOX2. (XLSX 2673 kb)
Genes (5): CA2, DOLPP1, OSBPL7, PARP16, WNT10A

Column: 427_2023_709_MOESM4_ESM.xlsx-SOX2_targets_enrichment-Unnamed_668
Caption: goal, we first performed enrichment analyses on the lists of the known targets of **4**  Supplemental data file 4. GO analyses of TFs KLF4, MITF, NR3C1, and SOX2. (XLSX 2673 kb)
Genes (5): ICMT, LEP, MAN1A2, RAB4A, STAM

Column: 427_2023_709_MOESM4_ESM.xlsx-SOX2_targets_enrichment-Unnamed_669
Caption: goal, we first performed enrichment analyses on the lists of the known targets of **4**  Supplemental data file 4. GO analyses of TFs KLF4, MITF, NR3C1, and SOX2. (XLSX 2673 kb)
Genes (5): ASXL2, GNG12, KYNU, OSBPL6, PHC1

Column: 427_2023_709_MOESM4_ESM.xlsx-SOX2_targets_enrichment-Unnamed_670
Caption: goal, we first performed enrichment analyses on the lists of the known targets of **4**  Supplemental data file 4. GO analyses of TFs KLF4, MITF, NR3C1, and SOX2. (XLSX 2673 kb)
Genes (5): FZD2, MGAT4B, NAPRT, PARP14, SLC37A1

Column: 427_2023_709_MOESM4_ESM.xlsx-SOX2_targets_enrichment-Unnamed_671
Caption: goal, we first performed enrichment analyses on the lists of the known targets of **4**  Supplemental data file 4. GO analyses of TFs KLF4, MITF, NR3C1, and SOX2. (XLSX 2673 kb)
Genes (5): CA4, GNG11, HOMER2, OSBPL5, RAB17

Column: 427_2023_709_MOESM4_ESM.xlsx-SOX2_targets_enrichment-Unnamed_672
Caption: goal, we first performed enrichment analyses on the lists of the known targets of **4**  Supplemental data file 4. GO analyses of TFs KLF4, MITF, NR3C1, and SOX2. (XLSX 2673 kb)
Genes (5): FOLR2, FZD7, GNG13, NUP62, OSBPL3

Column: 427_2023_709_MOESM4_ESM.xlsx-SOX2_targets_enrichment-Unnamed_673
Caption: goal, we first performed enrichment analyses on the lists of the known targets of **4**  Supplemental data file 4. GO analyses of TFs KLF4, MITF, NR3C1, and SOX2. (XLSX 2673 kb)
Genes (5): ASNS, BET1, CA6, FZD6, SRPK1

Column: 427_2023_709_MOESM4_ESM.xlsx-SOX2_targets_enrichment-Unnamed_674
Caption: goal, we first performed enrichment analyses on the lists of the known targets of **4**  Supplemental data file 4. GO analyses of TFs KLF4, MITF, NR3C1, and SOX2. (XLSX 2673 kb)
Genes (5): CUL4B, FZD9, RPS29, SYNJ2, UQCRFS1

Column: 427_2023_709_MOESM4_ESM.xlsx-SOX2_targets_enrichment-Unnamed_675
Caption: goal, we first performed enrichment analyses on the lists of the known targets of **4**  Supplemental data file 4. GO analyses of TFs KLF4, MITF, NR3C1, and SOX2. (XLSX 2673 kb)
Genes (5): AOX1, APP, ATM, FZD8, TECRL

Column: 427_2023_709_MOESM4_ESM.xlsx-SOX2_targets_enrichment-Unnamed_676
Caption: goal, we first performed enrichment analyses on the lists of the known targets of **4**  Supplemental data file 4. GO analyses of TFs KLF4, MITF, NR3C1, and SOX2. (XLSX 2673 kb)
Genes (5): CA9, CDK8, CGN, CMAS, RPS21

Column: 427_2023_709_MOESM4_ESM.xlsx-SOX2_targets_enrichment-Unnamed_677
Caption: goal, we first performed enrichment analyses on the lists of the known targets of **4**  Supplemental data file 4. GO analyses of TFs KLF4, MITF, NR3C1, and SOX2. (XLSX 2673 kb)
Genes (5): ALB, GOLGA2, MAN1A1, PHC3, RPS24

Column: 427_2023_709_MOESM4_ESM.xlsx-SOX2_targets_enrichment-Unnamed_678
Caption: goal, we first performed enrichment analyses on the lists of the known targets of **4**  Supplemental data file 4. GO analyses of TFs KLF4, MITF, NR3C1, and SOX2. (XLSX 2673 kb)
Genes (5): A4GALT, CSPG5, CYLD, RPS14, RPS23

Column: 427_2023_709_MOESM4_ESM.xlsx-SOX2_targets_enrichment-Unnamed_679
Caption: goal, we first performed enrichment analyses on the lists of the known targets of **4**  Supplemental data file 4. GO analyses of TFs KLF4, MITF, NR3C1, and SOX2. (XLSX 2673 kb)
Genes (5): DHCR7, HIP1, POLE, RPS17, SNAI1

Column: 427_2023_709_MOESM4_ESM.xlsx-SOX2_targets_enrichment-Unnamed_680
Caption: goal, we first performed enrichment analyses on the lists of the known targets of **4**  Supplemental data file 4. GO analyses of TFs KLF4, MITF, NR3C1, and SOX2. (XLSX 2673 kb)
Genes (5): GALNT9, RPS19, SERINC3, SH3KBP1, SNAI2

Column: 427_2023_709_MOESM4_ESM.xlsx-SOX2_targets_enrichment-Unnamed_681
Caption: goal, we first performed enrichment analyses on the lists of the known targets of **4**  Supplemental data file 4. GO analyses of TFs KLF4, MITF, NR3C1, and SOX2. (XLSX 2673 kb)
Genes (5): DAG1, GALNT8, GBE1, HNRNPC, RAB5A

Column: 427_2023_709_MOESM4_ESM.xlsx-SOX2_targets_enrichment-Unnamed_682
Caption: goal, we first performed enrichment analyses on the lists of the known targets of **4**  Supplemental data file 4. GO analyses of TFs KLF4, MITF, NR3C1, and SOX2. (XLSX 2673 kb)
Genes (5): BCKDHA, CDC42SE2, LONP2, MAGT1, SERINC2

Column: 427_2023_709_MOESM4_ESM.xlsx-SOX2_targets_enrichment-Unnamed_683
Caption: goal, we first performed enrichment analyses on the lists of the known targets of **4**  Supplemental data file 4. GO analyses of TFs KLF4, MITF, NR3C1, and SOX2. (XLSX 2673 kb)
Genes (5): BTRC, GYS2, HS3ST3B1, RARG, SERINC5

Column: 427_2023_709_MOESM4_ESM.xlsx-SOX2_targets_enrichment-Unnamed_684
Caption: goal, we first performed enrichment analyses on the lists of the known targets of **4**  Supplemental data file 4. GO analyses of TFs KLF4, MITF, NR3C1, and SOX2. (XLSX 2673 kb)
Genes (5): ABCC3, CDKN1B, DIDO1, GYS1, RPS11

Column: 427_2023_709_MOESM4_ESM.xlsx-SOX2_targets_enrichment-Unnamed_685
Caption: goal, we first performed enrichment analyses on the lists of the known targets of **4**  Supplemental data file 4. GO analyses of TFs KLF4, MITF, NR3C1, and SOX2. (XLSX 2673 kb)
Genes (5): ADPGK, ARPC1A, PTGIS, SKP2, XPO1

Column: 427_2023_709_MOESM4_ESM.xlsx-SOX2_targets_enrichment-Unnamed_686
Caption: goal, we first performed enrichment analyses on the lists of the known targets of **4**  Supplemental data file 4. GO analyses of TFs KLF4, MITF, NR3C1, and SOX2. (XLSX 2673 kb)
Genes (5): ATP6AP1, CLTC, GADL1, RPS10, ZMYM2

Column: 427_2023_709_MOESM4_ESM.xlsx-SOX2_targets_enrichment-Unnamed_687
Caption: goal, we first performed enrichment analyses on the lists of the known targets of **4**  Supplemental data file 4. GO analyses of TFs KLF4, MITF, NR3C1, and SOX2. (XLSX 2673 kb)
Genes (5): C1QBP, CLTA, COG7, FTCD, PLA2G4E

Column: 427_2023_709_MOESM4_ESM.xlsx-SOX2_targets_enrichment-Unnamed_688
Caption: goal, we first performed enrichment analyses on the lists of the known targets of **4**  Supplemental data file 4. GO analyses of TFs KLF4, MITF, NR3C1, and SOX2. (XLSX 2673 kb)
Genes (5): ABCC5, ASH2L, COG2, RPL7A, SLC67A1

Column: 427_2023_709_MOESM4_ESM.xlsx-SOX2_targets_enrichment-Unnamed_689
Caption: goal, we first performed enrichment analyses on the lists of the known targets of **4**  Supplemental data file 4. GO analyses of TFs KLF4, MITF, NR3C1, and SOX2. (XLSX 2673 kb)
Genes (5): CHMP1A, GLI3, GM2A, MRPS18B, PLA2G4A

Column: 427_2023_709_MOESM4_ESM.xlsx-SOX2_targets_enrichment-Unnamed_690
Caption: goal, we first performed enrichment analyses on the lists of the known targets of **4**  Supplemental data file 4. GO analyses of TFs KLF4, MITF, NR3C1, and SOX2. (XLSX 2673 kb)
Genes (5): CTPS2, GLI2, PSENEN, RRAGA, SIN3B

Column: 427_2023_709_MOESM4_ESM.xlsx-SOX2_targets_enrichment-Unnamed_691
Caption: goal, we first performed enrichment analyses on the lists of the known targets of **4**  Supplemental data file 4. GO analyses of TFs KLF4, MITF, NR3C1, and SOX2. (XLSX 2673 kb)
Genes (5): ATP5PB, CD109, LFNG, SLC37A4, VAV3

Column: 427_2023_709_MOESM4_ESM.xlsx-SOX2_targets_enrichment-Unnamed_692
Caption: goal, we first performed enrichment analyses on the lists of the known targets of **4**  Supplemental data file 4. GO analyses of TFs KLF4, MITF, NR3C1, and SOX2. (XLSX 2673 kb)
Genes (5): DCK, LBR, NUF2, PAPPA, PARP6

Column: 427_2023_709_MOESM4_ESM.xlsx-SOX2_targets_enrichment-Unnamed_693
Caption: goal, we first performed enrichment analyses on the lists of the known targets of **4**  Supplemental data file 4. GO analyses of TFs KLF4, MITF, NR3C1, and SOX2. (XLSX 2673 kb)
Genes (5): IDH3A, PARP4, PRODH2, RSPO2, XRN2

Column: 427_2023_709_MOESM4_ESM.xlsx-SOX2_targets_enrichment-Unnamed_694
Caption: goal, we first performed enrichment analyses on the lists of the known targets of **4**  Supplemental data file 4. GO analyses of TFs KLF4, MITF, NR3C1, and SOX2. (XLSX 2673 kb)
Genes (5): ADSL, MMUT, PARP1, RSPO3, TTLL11

Column: 427_2023_709_MOESM4_ESM.xlsx-SOX2_targets_enrichment-Unnamed_695
Caption: goal, we first performed enrichment analyses on the lists of the known targets of **4**  Supplemental data file 4. GO analyses of TFs KLF4, MITF, NR3C1, and SOX2. (XLSX 2673 kb)
Genes (5): DCN, GAST, GPX2, TUBB, VDAC1

Column: 427_2023_709_MOESM4_ESM.xlsx-SOX2_targets_enrichment-Unnamed_696
Caption: goal, we first performed enrichment analyses on the lists of the known targets of **4**  Supplemental data file 4. GO analyses of TFs KLF4, MITF, NR3C1, and SOX2. (XLSX 2673 kb)
Genes (5): GIP, GPX1, OBSL1, TOP3A, ZNF367

Column: 427_2023_709_MOESM4_ESM.xlsx-SOX2_targets_enrichment-Unnamed_697
Caption: goal, we first performed enrichment analyses on the lists of the known targets of **4**  Supplemental data file 4. GO analyses of TFs KLF4, MITF, NR3C1, and SOX2. (XLSX 2673 kb)
Genes (5): ANXA1, AP3B1, CFTR, DNM2, GGPS1

Column: 427_2023_709_MOESM4_ESM.xlsx-SOX2_targets_enrichment-Unnamed_698
Caption: goal, we first performed enrichment analyses on the lists of the known targets of **4**  Supplemental data file 4. GO analyses of TFs KLF4, MITF, NR3C1, and SOX2. (XLSX 2673 kb)
Genes (5): ALDH1A3, DCUN1D3, GPX4, TACR3, ZDHHC11

Column: 427_2023_709_MOESM4_ESM.xlsx-SOX2_targets_enrichment-Unnamed_699
Caption: goal, we first performed enrichment analyses on the lists of the known targets of **4**  Supplemental data file 4. GO analyses of TFs KLF4, MITF, NR3C1, and SOX2. (XLSX 2673 kb)
Genes (5): AVPR1A, CHPF2, CYP26C1, DCUN1D4, WDR35

Column: 427_2023_709_MOESM4_ESM.xlsx-SOX2_targets_enrichment-Unnamed_700
Caption: goal, we first performed enrichment analyses on the lists of the known targets of **4**  Supplemental data file 4. GO analyses of TFs KLF4, MITF, NR3C1, and SOX2. (XLSX 2673 kb)
Genes (5): AMT, APBB1IP, DCT, EIF5A2, PARP9

Column: 427_2023_709_MOESM4_ESM.xlsx-SOX2_targets_enrichment-Unnamed_701
Caption: goal, we first performed enrichment analyses on the lists of the known targets of **4**  Supplemental data file 4. GO analyses of TFs KLF4, MITF, NR3C1, and SOX2. (XLSX 2673 kb)
Genes (5): ACOX1, CRHR2, NCOR2, PARP8, RPL13A

Column: 427_2023_709_MOESM4_ESM.xlsx-SOX2_targets_enrichment-Unnamed_702
Caption: goal, we first performed enrichment analyses on the lists of the known targets of **4**  Supplemental data file 4. GO analyses of TFs KLF4, MITF, NR3C1, and SOX2. (XLSX 2673 kb)
Genes (5): ADRA2A, GNG10, KAT2B, NDUFS6, VAV2

Column: 427_2023_709_MOESM4_ESM.xlsx-SOX2_targets_enrichment-Unnamed_703
Caption: goal, we first performed enrichment analyses on the lists of the known targets of **4**  Supplemental data file 4. GO analyses of TFs KLF4, MITF, NR3C1, and SOX2. (XLSX 2673 kb)
Genes (5): ALDH1A2, CD200R1, COASY, RAD51B, STC2

Column: 427_2023_709_MOESM4_ESM.xlsx-SOX2_targets_enrichment-Unnamed_704
Caption: goal, we first performed enrichment analyses on the lists of the known targets of **4**  Supplemental data file 4. GO analyses of TFs KLF4, MITF, NR3C1, and SOX2. (XLSX 2673 kb)
Genes (5): DPH3, HCK, INMT, NCOR1, NDUFS5

Column: 427_2023_709_MOESM4_ESM.xlsx-SOX2_targets_enrichment-Unnamed_705
Caption: goal, we first performed enrichment analyses on the lists of the known targets of **4**  Supplemental data file 4. GO analyses of TFs KLF4, MITF, NR3C1, and SOX2. (XLSX 2673 kb)
Genes (5): ALDH1A1, MLEC, MRAS, PKM, RAD51C

Column: 427_2023_709_MOESM4_ESM.xlsx-SOX2_targets_enrichment-Unnamed_706
Caption: goal, we first performed enrichment analyses on the lists of the known targets of **4**  Supplemental data file 4. GO analyses of TFs KLF4, MITF, NR3C1, and SOX2. (XLSX 2673 kb)
Genes (5): ADRB3, NDUFS4, PLCB4, RPL37A, TP53BP1

Column: 427_2023_709_MOESM4_ESM.xlsx-SOX2_targets_enrichment-Unnamed_707
Caption: goal, we first performed enrichment analyses on the lists of the known targets of **4**  Supplemental data file 4. GO analyses of TFs KLF4, MITF, NR3C1, and SOX2. (XLSX 2673 kb)
Genes (5): ASPA, ATP6V1B2, DPH7, PACS1, RARA

Column: 427_2023_709_MOESM4_ESM.xlsx-SOX2_targets_enrichment-Unnamed_708
Caption: goal, we first performed enrichment analyses on the lists of the known targets of **4**  Supplemental data file 4. GO analyses of TFs KLF4, MITF, NR3C1, and SOX2. (XLSX 2673 kb)
Genes (5): BLVRB, GAS1, SMARCD3, SPTBN1, TLR6

Column: 427_2023_709_MOESM4_ESM.xlsx-SOX2_targets_enrichment-Unnamed_709
Caption: goal, we first performed enrichment analyses on the lists of the known targets of **4**  Supplemental data file 4. GO analyses of TFs KLF4, MITF, NR3C1, and SOX2. (XLSX 2673 kb)
Genes (5): GLS2, MVD, PLIN3, SPTBN2, TLR4

Column: 427_2023_709_MOESM4_ESM.xlsx-SOX2_targets_enrichment-Unnamed_710
Caption: goal, we first performed enrichment analyses on the lists of the known targets of **4**  Supplemental data file 4. GO analyses of TFs KLF4, MITF, NR3C1, and SOX2. (XLSX 2673 kb)
Genes (5): B4GALT6, NUS1, PLCB1, RPE, TLR3

Column: 427_2023_709_MOESM4_ESM.xlsx-SOX2_targets_enrichment-Unnamed_711
Caption: goal, we first performed enrichment analyses on the lists of the known targets of **4**  Supplemental data file 4. GO analyses of TFs KLF4, MITF, NR3C1, and SOX2. (XLSX 2673 kb)
Genes (5): FBP1, MGLL, RAB7A, STAM, TYRP1

Column: 427_2023_709_MOESM4_ESM.xlsx-SOX2_targets_enrichment-Unnamed_712
Caption: goal, we first performed enrichment analyses on the lists of the known targets of **4**  Supplemental data file 4. GO analyses of TFs KLF4, MITF, NR3C1, and SOX2. (XLSX 2673 kb)
Genes (5): BLVRA, GNG12, HBEGF, PTGER4, RPL36A

Column: 427_2023_709_MOESM4_ESM.xlsx-SOX2_targets_enrichment-Unnamed_713
Caption: goal, we first performed enrichment analyses on the lists of the known targets of **4**  Supplemental data file 4. GO analyses of TFs KLF4, MITF, NR3C1, and SOX2. (XLSX 2673 kb)
Genes (5): B4GALT4, GLRX, GNG11, PHLPP2, PRIM2

Column: 427_2023_709_MOESM4_ESM.xlsx-SOX2_targets_enrichment-Unnamed_714
Caption: goal, we first performed enrichment analyses on the lists of the known targets of **4**  Supplemental data file 4. GO analyses of TFs KLF4, MITF, NR3C1, and SOX2. (XLSX 2673 kb)
Genes (5): ATP6V1B1, GNG13, PDHB, PHLPP1, SLC20A2

Column: 427_2023_709_MOESM4_ESM.xlsx-SOX2_targets_enrichment-Unnamed_715
Caption: goal, we first performed enrichment analyses on the lists of the known targets of **4**  Supplemental data file 4. GO analyses of TFs KLF4, MITF, NR3C1, and SOX2. (XLSX 2673 kb)
Genes (5): BPHL, CCT6A, PAOX, PTGER2, RNMT

Column: 427_2023_709_MOESM4_ESM.xlsx-SOX2_targets_enrichment-Unnamed_716
Caption: goal, we first performed enrichment analyses on the lists of the known targets of **4**  Supplemental data file 4. GO analyses of TFs KLF4, MITF, NR3C1, and SOX2. (XLSX 2673 kb)
Genes (5): B4GALT5, CYP3A5, GPS1, PRIM1, VNN1

Column: 427_2023_709_MOESM4_ESM.xlsx-SOX2_targets_enrichment-Unnamed_717
Caption: goal, we first performed enrichment analyses on the lists of the known targets of **4**  Supplemental data file 4. GO analyses of TFs KLF4, MITF, NR3C1, and SOX2. (XLSX 2673 kb)
Genes (5): ACSS1, ADCY4, AGPAT5, CXCR4, STAG2

Column: 427_2023_709_MOESM4_ESM.xlsx-SOX2_targets_enrichment-Unnamed_718
Caption: goal, we first performed enrichment analyses on the lists of the known targets of **4**  Supplemental data file 4. GO analyses of TFs KLF4, MITF, NR3C1, and SOX2. (XLSX 2673 kb)
Genes (5): ADCY2, ALOXE3, GPAT4, RPS29, TRAK1

Column: 427_2023_709_MOESM4_ESM.xlsx-SOX2_targets_enrichment-Unnamed_719
Caption: goal, we first performed enrichment analyses on the lists of the known targets of **4**  Supplemental data file 4. GO analyses of TFs KLF4, MITF, NR3C1, and SOX2. (XLSX 2673 kb)
Genes (5): ADCY1, NPS, PON3, RPS21, UGT1A8

Column: 427_2023_709_MOESM4_ESM.xlsx-SOX2_targets_enrichment-Unnamed_720
Caption: goal, we first performed enrichment analyses on the lists of the known targets of **4**  Supplemental data file 4. GO analyses of TFs KLF4, MITF, NR3C1, and SOX2. (XLSX 2673 kb)
Genes (5): ADCY7, DDC, NT5E, RPS24, UGT1A6

Column: 427_2023_709_MOESM4_ESM.xlsx-SOX2_targets_enrichment-Unnamed_721
Caption: goal, we first performed enrichment analyses on the lists of the known targets of **4**  Supplemental data file 4. GO analyses of TFs KLF4, MITF, NR3C1, and SOX2. (XLSX 2673 kb)
Genes (5): CUX1, IDH3G, PDXK, RPS23, TANK

Column: 427_2023_709_MOESM4_ESM.xlsx-SOX2_targets_enrichment-Unnamed_722
Caption: goal, we first performed enrichment analyses on the lists of the known targets of **4**  Supplemental data file 4. GO analyses of TFs KLF4, MITF, NR3C1, and SOX2. (XLSX 2673 kb)
Genes (5): FGD1, GALT, LMNA, TOP2A, TXNRD1

Column: 427_2023_709_MOESM4_ESM.xlsx-SOX2_targets_enrichment-Unnamed_723
Caption: goal, we first performed enrichment analyses on the lists of the known targets of **4**  Supplemental data file 4. GO analyses of TFs KLF4, MITF, NR3C1, and SOX2. (XLSX 2673 kb)
Genes (5): CYP51A1, FGD4, GFM2, MVK, TBL1X

Column: 427_2023_709_MOESM4_ESM.xlsx-SOX2_targets_enrichment-Unnamed_724
Caption: goal, we first performed enrichment analyses on the lists of the known targets of **4**  Supplemental data file 4. GO analyses of TFs KLF4, MITF, NR3C1, and SOX2. (XLSX 2673 kb)
Genes (5): C1GALT1, LMAN1, MAGT1, PLA2G1B, PTPN13

Column: 427_2023_709_MOESM4_ESM.xlsx-SOX2_targets_enrichment-Unnamed_725
Caption: goal, we first performed enrichment analyses on the lists of the known targets of **4**  Supplemental data file 4. GO analyses of TFs KLF4, MITF, NR3C1, and SOX2. (XLSX 2673 kb)
Genes (5): ASS1, ETFDH, FGD5, MLH1, SEC61G

Column: 427_2023_709_MOESM4_ESM.xlsx-SOX2_targets_enrichment-Unnamed_726
Caption: goal, we first performed enrichment analyses on the lists of the known targets of **4**  Supplemental data file 4. GO analyses of TFs KLF4, MITF, NR3C1, and SOX2. (XLSX 2673 kb)
Genes (5): CKB, HMGCR, KIF13A, MARCKS, TJP1
